Gene lists read by software from the paper's tables and supplementary files (Rummagene). Names were converted to human gene symbols, whatever the organism studied; row order is not kept.

Genes (249): PRRT2 GUK1 NOD1 PARP12 HLA-DMB ERAP2 GBP5 PARP14 APOL3 GNB4 ERAP1 MT2A PLXNA2 PARP9 SLC25A22 SOCS1 TAPBP IFIT3 ZMYND15 SMPD3 FBXO6 ETV7 RUFY4 DNAJA1 IFIT2 IRF2 NTNG2 CBR3 MOB3C PRRG4 TBC1D1 SMTNL1 IL12RB1 ISG20 OASL IGF2BP2 ISG15 SECTM1 ZNF385B PSME2 HNF4G GBP4 SLIT2 NLRC5 CALHM6 PHF11 SLCO5A1 PSTPIP2 GLRX SOAT1 CFB MUC1 TRIM22 ERP27 IFITM3 HLA-DRB5 LYSMD2 MAOB IFI44L PMAIP1 PARP3 HELZ2 GPR158 BHLHA15 PLEKHS1 CD274 TAPBPL MDGA1 HLA-C HLA-F NUB1 ST8SIA4 C1QL1 HLA-DQA1 IFIT1 TRIM21 IRF8 IFITM1 SHISA5 MAPK8IP2 TNFRSF11B CEACAM1 DHX58 OAS1 CEACAM5 LGALS3BP CAPN8 CIITA RIGI PSMB8 PML TRIM5 HLA-DRB1 SAMD9L UBA7 HLA-B PSMA3 STAT2 MLKL VWA3B SP110 BATF PLAAT4 SYNPO CYP1B1 C4B APOL1 PSMB10 RCN1 NKX3-1 BST2 DTX3L IL15 DAPP1 PCGF5 FAS HLA-A OAS2 C4A SYT15 PLA2G2A USF1 STAT1 APOL4 B2M CMPK2 PSMA6 CASP7 IFI44 TGM2 CASP8 APOL6 STAT3 LAMP3 KIAA0040 HLA-DPA1 DPYD IFI27 ACSL5 TNFSF10 KLHDC7B BLNK EIF2AK2 IL17RC OAS3 TNS1 HLA-DMA RAPGEF3 HLA-DRA TRIM38 CSF1 EFEMP1 LIF IFIH1 GBP2 BIN1 DRAM1 STON2 CCL22 COL4A1 HLA-DPB1 CXCL16 DDX60 KRT16 SACK1A SP100 IRF7 CYP21A2 BTN3A3 EXOC3L1 IL32 SAMD9 UBE2L6 NFIX PLEKHA4 PLSCR1 REC8 ABCD1 C1R XAF1 N4BP2L1 RNF213 TLDC2 ADGRF4 RTP4 TRIM14 IFI6 SLC12A7 IL12RB2 WDR25 HLA-DQB1 LOXL2 DDX60L SAMHD1 ADPRS TRIM69 IFI35 GRM4 OPTN PARP8 TAP2 AKAP5 IRF9 OGFR STS PSMB9 ICAM1 IFI30 HERC6 WARS1 BATF2 VGF CD74 ANGPTL6 GALT ADGRD1 TAP1 IFIT5 ZBP1 OAF NMI FN1 HLA-E ADGRE1 APOBEC3G TNFRSF14 APOL2 TFAP2A IL15RA BTN3A2 RBCK1 ACTG2 IGFLR1 PSME1 GBP3 ENC1 IDO1 MVP SERPING1 LAP3 RNF19B CEBPD IRF1 BTN3A1 LGALS9 SHFL GBP1 FLT3LG RAB19
Column: can-23-1711_supplementary_tables_s2-13_suppst2-st13.xlsx-Supplementary_Table_S9-Unnamed_5
Caption: Supplementary Tables S2-13  Click here for additional data file

Genes (233): KLHDC7B IFI30 SHISA5 IL15RA GBP2 SP100 LGALS9 OASL TNFRSF14 HLA-C ZMYND15 C1R CD274 CASP8 ST8SIA4 GSDMB BATF ICAM1 BIN1 IL12RB2 IFIT1 CSF1 ETV7 RIGI SERPING1 IFI35 C1QL1 C4A TAP2 OAS1 STAT2 TYMP STAT1 TRIM38 HLA-E MAOB ATF3 MX1 PARP8 RBM43 PARP12 CALML5 FBXO32 TRIM69 IFIT3 SAMD9 SYT15 MLKL ANGPTL6 CPT1B TCIRG1 IRF9 TGM2 HLA-DRB1 BST2 SMTNL2 APOL4 PDZK1 IL17RC CERS4 PSMA6 IFI44L PSMB10 CD74 NFIX HPGD ABCD1 IGFLR1 ERAP2 RBCK1 IFIH1 NUB1 CCL22 IL15 ACSL5 BLNK GLIPR2 HELZ2 LAP3 RNF19B IL32 HLA-DRA STON2 PLSCR1 GBP1 WDR25 HLA-DPA1 PARP3 CEACAM1 CAPN8 DAPP1 NHLRC1 HLA-DQA1 DPYD HLA-DQB1 DHX58 SACK1A IFITM3 DDX60L PLEKHA4 CRAT GBP3 HLA-B BTN3A1 FLT3LG IFIT5 CBR3 SLC22A31 USP18 ERN2 KIAA0040 OAS3 PSMB9 IFITM1 PARP14 CEACAM5 OAF TAP1 CMPK2 SECTM1 TRIM21 DRAM1 UBA7 PYCARD APOL3 MVP PSMA3 MSRB1 PRRT2 APOL1 CHRNB1 FAS TNFRSF11B CALHM6 TNFRSF25 IFI6 CASP7 PLAAT4 RTP4 HLA-F SLC15A3 MT2A USF1 B2M SAMHD1 OAS2 EXOC3L1 CFB IRF1 ENC1 HLA-DPB1 LIF HERC6 PML ADGRF4 TMEM270 PATL2 TBC1D1 ISG20 OGFR MUC1 NMI MDK PMAIP1 SOCS1 UBE2L6 CIMAP1B HLA-DRB5 GUK1 PARP9 C4B LAMP3 MOB3C CELF3 APOL2 GADD45G TAPBPL DTX3L GLRX ISG15 REC8 TFAP2A RAB19 LGALS3BP SP110 XAF1 ERAP1 PARP10 CIITA TNFSF10 PSME1 TAPBP BTN3A3 GALT BTN3A2 GMPR RAPGEF3 FBXO6 TRIM22 GPR158 TRIM14 TMSB10 PSMB8 SMPD3 GBP4 IFIT2 PHF11 NUPR1 SHFL NLRC5 RHBDL1 WARS1 N4BP2L1 IRF7 MDGA1 ADGRD1 IFI27 APOL6 BATF2 RCN1 SP6 GRM4 SCO2 DDX60 NUAK2 TLDC2 CXCL16 HLA-A PSME2 OPTN HLA-DMA NOD1 MAPK8IP2
Column: can-23-1711_supplementary_tables_s2-13_suppst2-st13.xlsx-Supplementary_Table_S9-Unnamed_6
Caption: Supplementary Tables S2-13  Click here for additional data file

Genes (266): ATP8B4 TRIM69 BTN3A3 PARP14 KLHDC7B OAS3 DDX60L IFIT3 CEACAM6 HLA-DPA1 CRAT SOCS1 TNFRSF14 MICAL1 GALT GSDMB RAB19 SP110 CELF3 DGLUCY RAPGEF3 PARP10 TAPBPL HLA-F MUC1 C1QL1 SP6 FSTL4 SHFL RNF224 CEACAM1 C4B XAF1 MST1R LGALS9 ITGA3 WDR25 TMEM229B ICAM1 APOL1 MOB3C ACTA2 PSME2 HNF4G ISG20 SERPING1 ITPKA CXCL16 NOD1 BDKRB2 PATL2 C4A IFI27 ZNFX1 CYSRT1 IFIT5 OAS1 IFIT1 IFITM3 CIMAP1B ETV7 N4BP2L1 ERAP2 APOL3 ZMYND15 GBP2 IFI44L IL18 TAP2 GUK1 ACSS1 EXOC3L1 PARP12 IFIT2 OPTN ISG15 DDX60 DTX3L APOL2 OAF SELL MAOB TLDC2 DPYD FAS CSF1 PYROXD2 BTN3A1 SP100 ACSL5 CEACAM5 BST2 CFB RIGI CHRM1 EBF4 PRRT2 HLA-DQB1 GRM4 SAMD9 TAP1 GLRX PMAIP1 TRIM14 RENBP SYNPO PSMB9 FST ADGRF4 MDGA1 SHISA5 WARS1 ENC1 ST8SIA4 SMTNL2 PLEKHS1 HLA-DPB1 TNFSF10 USF1 HELZ2 NHLRC1 TBC1D1 SPATS2L OGFR CD74 CD274 IRF7 WNT3A PDZK1 TMEM40 IFI6 RCN1 TYMP STON2 CIITA IGFBP3 KIAA0040 APOD NMI UBE2L6 RBCK1 KLK6 GNB4 CASP7 RTP4 LIF FBXO6 TCIRG1 DRAM1 ADGRD1 STAT1 ATF3 TNS1 CBR3 IFITM1 DAPP1 LMNTD2 IRF1 OASL CAPN8 JAG1 CCL22 NFIX SYT15 CALHM6 C1R PSME1 BIN1 P2RX2 HLA-C HLA-B PLEKHA4 IL17RC NLRC5 PSTPIP2 LGALS3BP HLA-DRA CMPK2 MOV10 IFIH1 PLSCR1 HLA-DRB5 GBP3 IFI44 NUAK2 PARP8 APOL6 IL32 SLC35F6 LAMP3 USP18 HLA-E RNF19B TFAP2A IFI30 HLA-A IGF2BP2 BTN3A2 IL15 ALS2CL IL17RE UBA7 HLA-DMA GBP4 MDK TRIM5 ACSF2 ABCD1 GPC3 NUB1 BTN2A2 TGM2 RNF213 GSTK1 SMPD3 L3HYPDH IRF9 SECTM1 STAT2 GBP1 TRIM38 ERAP1 NPAS3 PSMB8 SLC27A2 MVP ANGPTL6 PLBD1 GPR39 MLKL BLNK RNF31 TRIM22 PSMB10 FLT3LG GPR158 HERC6 MT2A PARP3 PHF11 B2M GLIPR2 SACK1A TRIM21 IL15RA REC8 BATF PML SLC12A7 SAMHD1 LAP3 TAPBP VWA3B OAS2 IFI35 IL12RB2 PARP9 FBXO32 DHX58 LYPD1 APOL4 NTN4 PLAAT4 BATF2 DUSP10 HLA-DRB1
Column: can-23-1711_supplementary_tables_s2-13_suppst2-st13.xlsx-Supplementary_Table_S9-Unnamed_7
Caption: Supplementary Tables S2-13  Click here for additional data file

Genes (700): ZNF84 TMPRSS2 EPHA3 STAT4 R3HCC1L CEP44 FPGT STAG2 TOGARAM1 KYNU MAGI1 ZNF845 UBL3 CNTRL KAT6B ODR4 ZNF594 ZNF704 SASH1 GPD1L BCLAF3 SAMTOR HILPDA PTGER4 C9orf85 SSTR5 LCORL PALM3 CRIPT FZD6 SREK1 SLC35A1 LACTB2 WDHD1 TBC1D23 SAMD14 DLGAP5 TRPC1 ARL15 NMRK1 GRB14 EMCN INPP5J TRMT11 DEPDC1 ZNF83 LUC7L3 CCP110 EXOSC9 NFKBIZ KIAA1586 FBXO32 SLU7 ZDBF2 ZWILCH SMAD5 MANBA PGM2L1 HMMR ENPP4 ABCD3 SNRNP48 FZD3 FAM171B PSCA COL28A1 BOD1L1 RNPC3 LYRM7 TP53INP1 ZRANB3 RILPL2 TGFBR1 ZNF182 FOXN3 ATP8A1 ZNF792 TRIM17 WDR19 H4C5 RIOK2 MBNL3 HMGB2 RBL2 CCDC186 GPAT2 CENPE RMND5A RABGAP1L TFAM APAF1 PAXBP1 ZNF268 PCMTD1 MTERF1 PDE5A DNAI4 POLG2 HBP1 ATF2 TMTC3 SHPRH TGFB3 SLC35A3 ZNF33B PPWD1 DPY19L4 ERI2 KCNJ8 HOOK1 CEP295 CHURC1 CENPF ING4 ATP6V1D NR1D2 SOS2 ARMCX3 ATM RAD54B HLTF PIK3IP1 TPR MYSM1 PPP1R3C ZDHHC17 RSF1 IGIP CREBRF NT5E FAM227A LTN1 RAPGEF6 PTGR2 PDE1A TYW3 ZNF490 ZNF808 CRBN ABCA5 ARL5B METTL14 OVOL2 MINDY1 KLHL15 ZNF564 NSRP1 G2E3 WWP1 SERINC1 TIMM21 PAIP2 ATXN3 DHX40 ZBTB44 RUNDC3B CHML LYSMD3 HCAR2 THOC2 PLEKHM3 ZNF432 TCHH LMAN1 GET1 CEP192 ZNF23 UBN2 LRRC40 FBXL4 SYTL5 FUT9 NBEAL1 MTURN BAZ2B ZNF181 IFT80 PLCE1 FLRT3 AK9 CRY2 CAB39L LZTFL1 DENND10 CARD8 ZNF431 ZNF266 ANKRD18A ZBED8 FBXO8 MIS18BP1 ZNF614 ALCAM DCLRE1A HCAR1 TOM1L1 TMF1 ZBTB26 RNMT PHTF2 MANEA DNAJB14 PRG4 NOP58 STXBP4 SEPSECS ARRDC3 ORMDL1 TRPM7 SPATA7 FBXO3 CEP97 CARF LIFR CSPP1 PHF3 ORC3 CEP43 PHF6 ZNF30 PRKG1 FIGN HOXC11 SMPDL3A N4BP2L2 BNIP3L NPHP3 NEB ZMAT1 ZNF292 CRYZL1 PPM1K RSRP1 SNAPC1 BLOC1S6 ABCA1 DCP2 ZNF605 ZNF449 IGFBP5 FBXL3 SRGAP3 TPTE HSDL1 ZMYM2 ZMYM5 ZC3H11A KCNJ3 ERBB4 NUDT7 STK31 SLC39A10 PTAR1 CENPC ZNF14 SCAI MFN1 DOCK11 GPAM RRAGB SECISBP2L AP5M1 PLIN2 SYF2 PSD3 UBA5 TFDP2 GOLGA8B GALC FRAT1 TRIQK PRPF18 GPATCH2 BNIP2 ARB2A KIF14 METTL18 ZNF701 ANKRD12 KNL1 BKGD HSD17B11 IL1R1 POT1 TCP11L2 ACADSB ENPP5 VPS50 ZNF550 FCHO2 ANKRA2 ZNF780B CSMD3 ZNF350 EVI5 SH3BGRL2 SLC38A2 GALNT1 POLR1F AASDH SIX4 EIF4A2 TRPS1 CEP57 ATOSA ATG2B KCNMB4 DLC1 PKD2 ADAMTS13 NUDT12 CCDC28A DENND4C HNMT ZBTB10 SORL1 HINT3 MYCL DEMA1 THAP5 BEX4 ZNF234 KIAA0586 KLHL28 OSGEPL1 KNTC1 MSH2 PDCD4 PLOD2 RALGPS2 MRFAP1L1 DIXDC1 SBNO1 MCF2L2 DYNC2H1 B3GNT5 DIS3 RBAK KBTBD3 SENP7 TTC21B EML5 CLK1 ICE2 ZNF572 HECA UPF3B SCAMP1 NECAB1 OBI1 CWC22 TOP2A MTIF2 SKIL SNX33 BRWD1 H4C9 ZNF611 HSPA4L ZNF117 PBK EIF2A ZNF678 ZNF146 C2CD5 SOX6 MECOM HSF2 PUS10 ZSCAN30 SLC38A1 DSN1 ZFYVE16 TSNAX PRRT4 DMRTA1 RASEF NCAM2 MGAT4A SPOPL ZNF33A JMY NRIP1 HELQ SPICE1 ACAD11 ZNF737 CEP85L BLTP3B PRRT1 GPNMB CCDC152 METTL15 CFAP126 PRPF40A ARID4A MME ADAMTS19 ATG4C HSPA13 TSC22D3 TSLIG3B ZNF354B RB1CC1 ZNF607 SNX13 DNAJC12 NAA16 ADGRV1 DACH1 RCBTB1 MTBP SH3YL1 NPNT USP45 ZNF91 ZNF345 ZNF302 NUSAP1 SEMA5A FHIP2A RICTOR PNPLA8 GSTCD TTK CHM ANP32E ST6GALNAC5 UHRF2 ZNF654 ZNF277 DOCK4 SPEF2 KIF11 SF3B1 PKN2 ZNF189 SALL4 MRE11 ZNF879 ANK3 OPHN1 KANSL1L MLH3 KLRG2 LDLRAD4 PNISR AGAP4 JMJD1C CGGBP1 DHRS3 PPIG LRP1B MTERF2 UFL1 HSDL2 YPEL3 GPC2 HS2ST1 BIVM FAM227B CSE1L DCUN1D4 USPL1 BCAS1 ZFP30 TMEM168 CCDC154 CEP120 NKTR DEPP1 GPRASP3 MPHOSPH9 DBT WRN ARHGEF19 PARPBP ATP6V1C1 CERK YPEL5 GABRP TTC23L ZNF440 GOLGA8A EEIG2 ADD3 NFATC4 AUH UBXN7 ZFC3H1 SWT1 RANBP2 ENPEP CHD6 EPHA7 TMEM135 PAQR3 THOC1 ZKSCAN1 BTG2 SCAPER ZNF20 TRIP11 CEP126 BCL11B CDK19 CERT1 MED23 USP53 TANK PGM3 DST RMND1 PNPLA7 KRABD2 CLK4 PRPF39 LCOR FANCM ZNG1B KLF9 CCDC14 KLHL8 C9orf72 ZFP14 POLI ASF1A PKD1L2 ZNF813 CEP170 GPR132 OSBPL9 DBP ZNF260 PHLDB1 ZNF780A OXR1 FRA10AC1 DZIP3 ZNF782 ENTPD3 DOP1A PDE3B GCC2 NAIP CFAP69 CDC40 NEMF TNRC6B PI15 RGL1 ZC3H8 MARF1 SLC3A1 ESCO1 NPAT JADE1 FAM13A TRIM52 ZNF184 ZNF766 NCAPG ACVR2B TMEM161B CCNG2 CFAP44 FBN2 ASNSD1 FBXO15 CLEC2D AASDHPPT BRD8 CRYZ PNRC2 TTC3 NOL8 INSR DEPTOR PMS1 TRIM23 PCMTD2 NBR1 SEMA6C DHFR2 SLC26A7 SKIC3 SMC2 EFHC1 REEP1 APC GLT8D1 VAT1L CCDC191 ABCG1 PPIP5K2 LMBRD2 CEP152 HMGN5 WNT2B SDCCAG8 ZNF616 TBC1D15 GNE FNIP1 GPER1 CHIC1 TDRD3 BMF ZNF624 MPDZ NEK7 TUBD1 NDC80 AFAP1L2 IGSF10 SMARCAD1 SH2D3C SPDYE2 MBTD1 ZIC2 FXR1 REL FOXD4L1 KDM3A TTC14 CMTR2 PROCA1 ZNF180 ARFGEF1 ZNF816 ZNF248 SMC3 GOLGB1 SLC30A9 HAUS1 CCDC39 KLHL24 KATNAL1 DYNC2LI1 ARL14EP SPATA17 RRM2B EPOR YPEL2 PCCA ZNF615 DNM3 DCDC2 RIMOC1 WDR35 NOVA1 PTBP2 TM6SF1 ZNF567 RASA1 STON1 PDE7A FAM117B CALCOCO1 SESTD1 NATD1 AK7 AKR1C3 SMC4 ZNF638 AMOTL1 ERCC6 OTUD6B POLK ATOSB SYCP2 DSCAM NDRG1 WDR89 KLHL13 MMP16 OTUD3 TREH CPLANE1 CEP70 DDX46 GOLGA4 SLITRK6 SPAST ASPM SYT1 PLCXD3 GABARAPL1 RWDD2A PIK3C3 ADAM22 SNX2 ZBED8L MTX3 ZNF644 ZNF680 GJB7 ANKRD26 ACADM MPP7
Column: can-23-1711_supplementary_tables_s2-13_suppst2-st13.xlsx-Supplementary_Table_S10-HD_log2foldchange_1_padj_0_01
Caption: Supplementary Tables S2-13  Click here for additional data file

Genes (291): NECAB1 PDE1A NELL2 CSTA ARHGAP24 MCF2L2 MITF FILIP1L STXBP4 PLCE1 ZNF25 BDKRB2 SOS2 ZNF37A ARHGAP29 CCDC152 ZNF117 TMEM170B PLA2G10 MCOLN3 LAG3 ZIC5 ACHE CYP24A1 ZNF780B SYT1 GPNMB TAF1D SLC16A7 ZDHHC17 GPX8 GPRASP1 PDGFC ARC PWWP3B DST ATM ZMAT1 CEP97 ZNF449 LDLRAD4 CRISPLD1 CFAP68 DNM3 MTX3 EPHA6 TGFBI AASS CHML MECOM PPP1R3C SERINC1 DLX2 LRP12 MME ELOVL2 MTURN BCL11B CRISPLD2 LSMEM1 TCHH ST6GALNAC5 RB1CC1 ACADSB ABCA12 KCNMB4 CGNL1 ZBTB37 NANOS1 STAG2 GSE1 CCDC154 AHI1 OVOL2 DIXDC1 FOXD4L1 WDR35 PDE5A PLIN2 GOLGA8B SYTL5 PRKG1 CISH IFT80 RPGRIP1L AMN1 NAA16 MAOA ENTREP1 CSMD3 ZNF91 ZNF615 SLC6A14 ATP2B1 CARF CEP70 TREH DMRTA1 PDK4 MIPOL1 HBEGF SAMD13 AK9 CHM HNMT FAM167A PGM2L1 TSC22D3 ZNF567 PABPC4L SOX6 ZNF304 BLOC1S6 OTUD6B ZNF14 ZSCAN30 B3GNT5 CALB1 PCDHB12 ZNF286A SEMA5B SKIC3 ATP8A1 TLCD4 RGS2 ABLIM1 SLC38A2 ADGRG6 ADGRV1 NPNT ONECUT2 SLC30A4 UBL3 RAPGEF4 CRYBG3 FOSB ZBTB10 LXN TPTE ANKRD26 KLHL24 PLCXD3 FSD1L ZNF891 FAM184A KLHL15 SLC39A10 PLEKHH2 MBNL2 TTC3 MBNL3 SRPX CSPP1 NRP2 SMIM8 PIBF1 ERBB4 ZNF711 MEX3B ARID3B EML5 INPP4B ALCAM MMD G2E3 HINT3 SAT2 ZNF235 AMOTL1 ZNF850 SHPRH SERPINA12 DOCK11 DHRS3 COL2A1 PDE3B ADD3 MYSM1 NIPAL2 RGL1 ZNF146 ADAMTS19 RASEF SELENOP PIK3IP1 JMJD1C VASH2 IGIP LRP4 TSPAN10 FBXL3 RIBC1 SLC35A3 ZNG1A HTR1D VDR SLC16A2 CERK ZNF248 PDGFRA DYNC2H1 DPY19L2 CLEC2D MMP16 RAPGEF6 NPHP3 VTCN1 ZNF550 CRIPT COL28A1 ZNF594 IGFBP5 GFRA1 PHTF2 CDC42BPA NSRP1 CLK1 VAT1L PHLDA1 CFAP44 SOCS2 SEMA6C ZNF880 RWDD2A DCDC2 SH3YL1 NIPSNAP3B DDX43 PTGER4 SPEF2 WWP1 ARB2A SNAI1 STON1 HS2ST1 ZNF605 GPR161 TMPRSS2 GPC2 CCDC186 FLRT3 SEMA6A SLC26A7 DNAJB4 ZDBF2 FOS AOX1 DOCK4 DLC1 GREB1L H4C9 DRD1 ZNG1B GALNT1 ZNF84 EPOR TM6SF1 ENTPD3 DOCK8 PHLDB1 BTG2 CACNG8 GALC GABBR2 FAM171B SORL1 NFKBIZ CEP85L HMGN5 SERPINA9 LONRF2 DNAJC12 BIVM GPRIN3 APC AKR1C3 GEM WDR17 COG6 SERPINA5 FBXO15 ITGB6 CLK4 EFNB3 NBEAL1 ZNF10 TBX4 VEGFC MUC3A SLC18A2 EPHA7
Column: can-23-1711_supplementary_tables_s2-13_suppst2-st13.xlsx-Supplementary_Table_S10-Unnamed_1
Caption: Supplementary Tables S2-13  Click here for additional data file

Genes (207): RUNX2 STK38L VTCN1 BZW1 SERF1B STAB1 NLN ADGRV1 MEX3B MTSS1 GEM MTX3 IL6R STC2 VAT1L SLC26A7 DEPTOR MUC3A SDC2 ZNG1A GPRIN3 AOX1 EPHA7 KLK6 PLCE1 ZNF566 SRFBP1 ZNF440 ATG4C GPATCH4 ZCCHC12 AGR2 ENTREP1 SLC16A2 NOC3L CCDC181 LRP4 RHOBTB1 ULBP1 TOX2 PTGER4 TRIM16 ALOXE3 DST IQCJ-SCHIP1 PABPC4L PUS7 PDE5A GPR161 MAP1B STRA6 CPE LONRF2 TMEM158 PDE1A GAL MMD RIOK1 PWWP3B C2orf76 ZNHIT6 ACHE DDX21 GADD45A FILIP1L MINAR1 SEPTIN11 WDR35 DRD1 NKAIN1 MME FOXD4L1 PHLDA1 HYCC1 ZNF121 ELOVL2 F2R SPRY4 STXBP4 KCNF1 RRP15 LTV1 LIMCH1 TMEM168 PREX1 MCF2L2 HOPX DHRS2 CD302 DOCK11 CISH CD37 AMD1 REG4 CCN5 PTCHD4 DCLK1 SLCO2A1 CYP24A1 RAI14 CXADR MROH2A ZNF239 TP63 CRISPLD2 OTUD6B NR3C2 GALNT1 COL12A1 GPAT2 FLRT3 SLC18A2 PGM2L1 PHLDB1 NELL2 IL27RA SERPINA3 LXN ASPHD1 PRKG1 ONECUT2 BLOC1S6 BCL11B DPY19L2 HCN4 CHD5 DNAH5 SNAI2 SLC7A11 GNA14 ZNF525 GPC2 KANK1 ZNF880 SGPP1 DMRTA1 DHRS3 AADAT PLCXD3 GPNMB SERPINA5 TPD52L1 VIM ZNF26 DIRAS2 KLHL13 ABTB3 ZNF365 CSTA STON1 HBEGF PLPPR3 DLX2 NT5E SERPINA12 DOCK4 KLHL15 MECOM MMP16 SEMA3D CDK5R1 ZNF146 NFKBIZ MEX3A FBN2 ITGB6 OXTR INPP4B ZNF354A RRS1 LSMEM1 CLDN1 ZNF804A CCDC83 ZNG1B CFAP44 ADGRG6 KIF21B MITF ADAMTS7 THBD ZNF30 TGFBI ZNG1E HSPB8 DUSP6 DNM3 CALB1 GABBR2 DPYSL4 FHL2 NTSR1 GCNT1 RGL1 CRISPLD1 METAP1D TREH HRK ZNF25 MAOA TUBA1A ZNF286A DNAJC12 MBNL2 HSPH1 NANOS1 AASS
Column: can-23-1711_supplementary_tables_s2-13_suppst2-st13.xlsx-Supplementary_Table_S10-Unnamed_2
Caption: Supplementary Tables S2-13  Click here for additional data file

Genes (219): GRK3 TGFB3 CGA GCNT1 LXN GPC2 MITF RIMS4 MAOA FILIP1L ADGRV1 USP2 DST MEX3B TMEM170B ANXA6 AASS ZNG1B MTMR7 DHRS2 SEMA3D ZNF286A MATN2 PRRT4 VTCN1 COL12A1 EPHA7 ZNF248 PDE5A GRIK2 THBD MCC BOC MB21D2 CEP85L ZNF449 DNM3 PWWP3B CACHD1 HSPA4L NBEA PI15 GPR161 ADGRG6 AHNAK2 DRD1 SNX25 STXBP4 PHLDB1 RASSF2 CCDC167 ZNF573 DIXDC1 CD37 RIMS3 STAB1 DOK1 KCNK15 TUBA1A PCDHB3 ONECUT2 MAP1B PTGER4 F2R CDC42BPA ZNF566 DNAH7 AFAP1L2 SERPINA3 DNAJC12 PCDHB16 PTPRQ APLP1 KCNMB4 ZNF260 SLC27A6 PLCE1 VDR PTCHD4 CRISPLD2 ACHE AOX1 MTSS1 LSMEM1 FAXC HSPB8 ZNF146 ZNF253 DLC1 MMP16 GPR155 SRPX STON1 TUBB4A CHML CLDN6 HCN4 TFPI ZNF440 SEPTIN11 ATP8A1 DLX2 NPHP3 BDH2 KIF21B ZNF117 CLSTN3 CFAP44 THNSL1 MBNL2 HSPH1 ZNF30 PON2 NT5DC2 SERPINA12 DOCK4 ZNF525 ARHGAP24 PLPPR3 CRYZ OXTR RGL1 MSRB3 ITGB6 TUT4 NELL2 TFF1 FBN2 ALCAM PDE3B LDLRAD3 GPRIN3 ITM2C PDE1A ZNF91 PGM2L1 PABPC4L CCDC186 NOVA1 CISH GPNMB CEMIP2 TREH CYP24A1 RHOBTB1 FSD1L ZNF84 NKAIN1 PRKG1 KATNAL1 ZNF555 NAV3 UPK1A ECEL1 ZNF737 GALNT1 ZNF709 VAT1L CPNE4 FAM184A REEP1 SLC7A11 AMIGO2 SERPINA9 TMSB15B FZD8 TMOD2 HBEGF ZNF26 SLC30A4 CPE SMOX GARNL3 DNER RAPGEF4 GEM SLC16A2 DMRTA1 MUC3A CEP97 VASH2 HOPX NDRG4 PREX1 ZNF615 FSCN1 CHN1 MFGE8 ZSCAN30 DSC2 APLF DPYSL4 SDC2 NBEAL1 GSE1 SUSD2 MEX3A ARL15 C2orf76 ZNF229 DCLK1 DPY19L2 SMTN CDK5R1 CCNJL LRP4 ASPHD1 MCF2L2 TMEM168 CCN5 APBA1 SLC26A7 ANKRD18A GPX8 FOXD4L1 TOX2 CSMD3 LRP12 MME
Column: can-23-1711_supplementary_tables_s2-13_suppst2-st13.xlsx-Supplementary_Table_S10-Unnamed_3
Caption: Supplementary Tables S2-13  Click here for additional data file

Genes (82): ADAMTS19 ZCCHC24 NYNRIN CCDC146 PBXIP1 PPP1R3C TMT1A SOCS2 PUS10 ANKS1B ADD3 PGM2L1 MARCHF1 CGNL1 TP53INP1 YPEL3 MAGI1 THAP2 ZNF117 KLHL24 PSCA TREH NPHP3 NFKBIZ GPER1 SASH1 PSD2 NFATC4 GOLGA8B YPEL2 RASA4 PRSS22 SPEG ARID4A ZNF354B GDPD1 AFAP1L2 MYCL TSC22D3 YPEL5 PCMTD1 PDCD4 NATD1 BKGD CYP2W1 PHLDB1 SLC1A2 DEPTOR COL21A1 COL12A1 PIK3IP1 FAM171B HCAR1 SSTR5 ZMAT1 ARHGEF25 SEMA6C ZNF700 ATOSB PALM3 KLF9 C6orf141 CDK19 NSUN6 PLCXD3 PTBP2 FAM184B BMF EFNB3 BTG2 SALL2 LDLRAD4 TULP4 CCNG2 GOLGA8A ANKRD36C RUBCNL MBTD1 CEP70 BEX4 ZNF396 B3GNT5
Column: can-23-1711_supplementary_tables_s2-13_suppst2-st13.xlsx-Supplementary_Table_S10-E2_log2foldchange_1_padj_0_01
Caption: Supplementary Tables S2-13  Click here for additional data file

Genes (36): TMT1A COL21A1 SPEG FSIP1 RUBCNL MSMB LDLRAD4 RGS22 PHLDA1 PGM2L1 SERPINA5 ZNF469 SLC1A2 TNFRSF11A MB SERPINA3 FAM171B DOCK8 TBX4 STRA6 DIXDC1 PLA2G10 COL12A1 EPB41L4A YPEL2 NYNRIN TLR5 SCNN1A TCP11L2 PIK3IP1 IGDCC3 PLEKHH2 NFATC4 BTG2 CGNL1 MYCL
Column: can-23-1711_supplementary_tables_s2-13_suppst2-st13.xlsx-Supplementary_Table_S10-Unnamed_5
Caption: Supplementary Tables S2-13  Click here for additional data file

Genes (47): INPP5F SLC16A2 THBS1 SERPINA5 PHLDA1 TMEM26 NECAB1 SP4 CCDC85A IGDCC3 RASEF VDR ATRNL1 TMEM64 MMD ZDBF2 FAM171B ADAMTS19 ZNF469 OLFML2A STC2 COL12A1 KIAA1549 MSMB RUBCNL TMEM181 LAMA3 SASH1 EFR3B SHANK2 CLSTN2 SERPINA3 PABPC4L LONRF2 MTX3 DIXDC1 PLCXD3 REL SYT7 EPHA7 ADCY1 CDC42BPA ELOVL2 PTPRE SCML2 MICB MMP16
Column: can-23-1711_supplementary_tables_s2-13_suppst2-st13.xlsx-Supplementary_Table_S10-Unnamed_6
Caption: Supplementary Tables S2-13  Click here for additional data file

Genes (47): FSIP1 EVI5 COL12A1 TPTE MBNL2 RAMP3 CLSTN2 MMD RGS22 MGP OLFML2A ZNF566 PPM1E LIFR PLCXD3 ZNF607 TMEM26 ZNF239 ONECUT1 CCDC39 ZNF793 HYCC1 MSMB NPY1R SERINC2 RUBCNL SACS PHLDA1 ADCY1 RASSF8 ZNF180 ZNF675 AHNAK2 COL21A1 ZNF429 ZNF322 GRB10 DCLK1 AOX1 BBS10 ELL2 TMEM181 TMEM182 CAV1 LONRF2 EPHA7 F2R
Column: can-23-1711_supplementary_tables_s2-13_suppst2-st13.xlsx-Supplementary_Table_S10-Unnamed_7
Caption: Supplementary Tables S2-13  Click here for additional data file

Genes (536): TP63 LIF CFLAR ATOH8 BMAL2 EFNA5 SLC39A10 TMTC2 PEDS1 LRP5 TCP11L2 LRATD1 ENOX1 MBNL2 SCCPDH MYO1D ZFP36L2 ATOX1 MUC3A RNF213 MARCKS IFIH1 TBC1D9 WARS1 GPR39 RNF207 TRIM47 RNF224 AK5 HOXC13 DRD1 TAPBP EFNA1 STAT1 DUSP16 DDR1 SMIM5 S100A11 ENPP1 PHLDA1 WNT7B PRKAR1A SLC44A2 GTF2IRD2 RUSC2 KHNYN ZBTB34 TAP1 ANKRD50 EZH1 ITPRIPL2 NFKBIZ ITGB5 UBD TRAF2 SALL4 TNFRSF21 EDARADD ARHGAP42 BBC3 TMSB4X CYB561 GSN PREP RIN2 KLHDC7B HLA-A KYNU IRF2BPL IFNGR2 SOCS1 PARP8 SLC4A7 TUSC3 ZFHX2 SLC9A1 FGF12 MFSD1 VAV2 XIAP TRIB1 CX3CL1 GPRC5B DBNDD1 ZMAT3 NMNAT2 PDE4D SNAI1 CXCL16 TPK1 MAP3K8 CDC14B RELB SHISA4 CHMP3 MB21D2 PCBP3 ARHGEF37 CSGALNACT1 TMEM150C C14orf132 CUX1 USP12 CLEC16A NFKBIE GTF2IRD2B PACS1 STX12 IER2 DPY19L1 ETV6 ARHGAP12 RXRA SUSD1 FLNA MIDEAS IFNGR1 LYPD6B TGM2 CLDN4 ITGB8 HES1 LAPTM4A MTMR1 JUNB BAK1 RHBDF2 MAF PLAU PDLIM1 MACROD2 CLIP1 LMF1 PLLP AFAP1 SPTBN1 ABTB2 JAK1 LITAF CSF1 FNDC3B LDLRAD4 MAPRE2 TMEM205 TPM4 FTH1 ACP6 RBL2 BRI3 SPRY1 IRF1 B2M MMP16 RNF114 TRIM14 IL32 GPR137B LRFN5 SOWAHB NPNT MAP2K3 PTPRJ DENND3 BATF FBN2 CASP10 TLE4 PIK3C2B NUAK2 DUSP6 TRAFD1 GEM FOXI1 CREG2 WNT4 PTRH1 UPK3B ATP8B2 STK39 KSR1 GOLGA7B FKBP1A BIRC3 HECW2 CLMN F2RL1 ARRDC2 APBB2 RND1 ATP1B1 USP43 B3GNT5 FLVCR2 C6orf141 CXCL10 HLA-E CTBP2 ELL2 ARNT2 FAM53B PLEKHG6 SDK1 STON2 NPAS3 VPS54 CAPN13 MYO10 CEACAM19 TICAM1 BIK VASP LRATD2 TNS3 SLC9A7 RIPK4 STAP2 SLC37A1 ANO6 TXNRD1 SFMBT2 FAM3C PXDC1 ABCG2 MYH14 BDKRB2 SQSTM1 EPAS1 HS6ST3 MEAK7 ZNF469 SLC9A8 HDAC5 NXN CHSY3 RAB24 PMEPA1 NBEA OXTR IGFBP3 NTN4 BCAR1 SRGAP1 STAT5A PRKCH KLF10 PTPRK TRAM2 DMRTA1 PRKAG2 HIVEP1 NECAP2 KRT86 HIVEP3 TRAF3 KLHL5 AKAP13 PTPRE CYB5R1 STK38L BAIAP2L1 LIMA1 SPIRE2 ABLIM3 KRT18 ID3 DRAM1 FUT9 CD47 LAMC2 AQP3 SYNPO C12orf75 FNBP1 ARHGEF10L ATP9A CHST15 NAV2 PHACTR2 SLC44A1 TRAK1 PLEKHF1 KMO PCSK2 SERPINB8 CPT1A ITGB1 PSMA6 RHOBTB2 TFPI GABARAPL2 PALLD HLA-DRB1 SMYD2 CYP1B1 PRMT2IP CDH3 SLC26A1 CDH11 LPIN2 SPATA13 NFAT5 NAMPT NFKBIB PSME1 BHLHE40 DCAF5 STX11 WSCD1 CAPZA2 IST1 BFAR CAB39 RALGAPA2 BCR SDC4 ST8SIA4 CDKN2B GPR78 NAB1 LTBR IQSEC1 HMGA1 DUSP4 FAM174B TNIP2 SERINC5 CTNND2 PTK6 STRA6 FSCB EFCAB14 FOXO6 AHR CRY2 AXIN1 SLC12A7 HSPG2 GRAMD1A HCAR1 CNDP2 MSX2 TNFRSF11B TLR2 RAPGEF1 ICAM1 DAPP1 NR4A1 GLIS2 NKX3-1 CAV2 CYTH1 ZNF706 RPRM GRIK2 PID1 HEXB PDK4 DOP1B ITGB6 NRP1 CLIP4 KIF3C RFTN1 RHCG SMAD3 KDM6B ZFP36L1 SORCS1 TBX3 LIMD2 SYNJ2 ITGAV UNC93B1 LCP1 KCNK2 GRHL2 HUWE1 EPHA2 ETS2 N4BP3 ACSS1 HTR1F NFE2L3 THBS1 NFKBIA TNFAIP3 NUAK1 LGALS9 FEZ2 GALNT18 RARG MAP3K9 IER5 ZC3H12A CYP1A1 MAPK11 SMPD1 NINJ1 PRKCZ IKBKE NFKB2 GFRA2 OAS3 INPP4A TPRA1 RTN4 SLC17A5 EFEMP1 RAP1GAP CYLD PINK1 SULT2B1 GRB10 PMAIP1 FAT1 CNDP1 GPRC5A DAB2IP SH3BP2 CLDN9 ITGAM SPATS2L SAMD4A PLAUR BCL2L14 TNRC18 ARHGEF18 CTSS TMEM140 KIAA1191 USP40 SHANK2 MYO1B PFKP LMO7 SORBS1 RAB10 P2RY6 SIPA1L3 SLC2A11 PSMB9 KLF6 TMEM132A XIRP1 TJP2 NCOA7 TRIM2 TFE3 RGS10 RNF144A ASAP2 B3GNT2 PLEKHG4B KAT2B PIEZO1 CP HS6ST2 ZDHHC7 RAP2B NRBP1 NELL2 SMKR1 TRIO SLC2A6 HTR1E SLC43A2 HCCS KRT80 SBNO2 NHSL3 OTUD1 CGN CORO2B KLF13 UACA PARD3B PNRC1 CDK6 SMURF1 HIVEP2 KLHL36 SHB PTPRB DENND2D RHOV EPHA4 CD276 FGD6 TBC1D8 SNX29 GAS1 FAM110B NHSL2 PIK3IP1 ZHX2 LHFPL2 TMEM156 MCF2L PSME2 SAMD9L EXT1 TNIP1 DLX2 KRT7 CD55 NAGK TLE1 MAP3K11 JUP TRAF4 ANXA3 C3orf52 S100A9 SH3BP5 MYO15B PAK1 PLEC PPP1R15B SEMA3E ZNF641 RELA ID1 CKAP4 KCTD11 MARVELD1 EPPK1 FAT4 DNAH5 CEBPD MBP NEDD9 AZIN1 SH3BP4 GABBR2 CRISPLD2 TNFRSF10B
Column: can-23-1711_supplementary_tables_s2-13_suppst2-st13.xlsx-Supplementary_Table_S11-id
Caption: Supplementary Tables S2-13  Click here for additional data file

Genes (149): CDKN1A ID1 EGR3 PAK1 GPX1 WEE1 BMP2 BAX EMP1 ANKH SLC20A1 CASP2 IGF2R HMOX1 KRT18 PPP2R5B DNAJA1 AVPR1A TAP1 CLU BIK DDIT3 ETF1 CD14 CREBBP PEA15 CD44 TSPO BTG3 DNM1L CAV1 XIAP IER3 DFFA BCL2L11 LUM GADD45A BID DCN LMNA IL18 RHOB PPP3R1 NEDD9 CCND2 APP SATB1 EBP TIMP2 DPYD CASP6 HMGB2 CASP8 RETSAT CCNA1 LGALS3 AIFM3 TIMP3 FEZ1 TIMP1 IL1A FAS SMAD7 IL1B DIABLO BIRC3 SC5D CDK2 TGFBR3 CCND1 PLCB2 F2 VDAC2 NEFH TGFB2 ISG20 BCL2L10 DAP GSN PMAIP1 MGMT DNAJC3 SAT1 CD38 BCL2L1 RHOT2 DAP3 PSEN2 IFITM3 TNFRSF12A PPT1 GADD45B BTG2 ADD1 IRF1 FDXR PSEN1 BCAP31 CTH SOD1 TNFSF10 CASP7 IFNGR1 HSPB1 TXNIP RNASEL BNIP3L MADD RELA TNF BRCA1 ATF3 PDCD4 GSR BGN RARA GCH1 CASP9 ERBB3 IL6 TOP2A BMF GNA15 SPTAN1 GPX3 IGFBP6 BCL2L2 SQSTM1 CYLD CDC25B PTK2 F2R ANXA1 ENO2 CDKN1B PDGFRB CTNNB1 BCL10 GPX4 CASP4 JUN SOD2 ROCK1 PLAT CFLAR LEF1 ERBB2 MCL1 CASP3
Column: can-23-1711_supplementary_tables_s2-13_suppst2-st13.xlsx-Supplementary_Table_S13-Fulvestrant_-_No_IFNg
Caption: Supplementary Tables S2-13  Click here for additional data file

Genes (151): ETF1 SPTAN1 BMF NEFH BGN VDAC2 CASP1 BCL2L11 SAT1 CASP6 GPX4 CAV1 FAS BIRC3 RARA SMAD7 LMNA GNA15 RHOB GSN EGR3 TNFRSF12A CCNA1 CASP2 TIMP2 TNFSF10 PSEN1 AIFM3 IL18 CDKN1B GADD45A FEZ1 XIAP PAK1 RNASEL GPX1 CYLD DNAJC3 GSR SLC20A1 GPX3 DPYD ENO2 IGF2R BTG3 IGFBP6 AVPR1A NEDD9 DNAJA1 CTH LEF1 IFITM3 TNF TIMP1 ID1 CTNNB1 EBP JUN CASP9 BIK TGFBR3 MCL1 ISG20 LUM MADD RETSAT TAP1 SQSTM1 DIABLO ANXA1 BAX TOP2A RHOT2 APP ATF3 SATB1 KRT18 PLAT TSPO CREBBP LGALS3 PPP2R5B BID ADD1 CASP7 BCAP31 F2 PPT1 ROCK1 SC5D PDGFRB DNM1L BRCA1 GADD45B PTK2 BMP2 GSTM1 RELA CASP4 CASP8 CD38 CDK2 HMGB2 ERBB3 IFNB1 IL1A IL1B SOD2 CDC25B CLU PMAIP1 GCH1 PDCD4 BCL10 DAP3 HMOX1 DFFA DAP CCND1 CFLAR IL6 EREG DDIT3 PEA15 FDXR TGFB2 IFNGR1 TIMP3 ERBB2 CASP3 MGMT WEE1 BCL2L2 HSPB1 TXNIP IER3 SOD1 PPP3R1 IRF1 BNIP3L CD44 F2R ANKH PSEN2 CD14 EMP1 CDKN1A BCL2L1 PLCB2 DCN BTG2
Column: can-23-1711_supplementary_tables_s2-13_suppst2-st13.xlsx-Supplementary_Table_S13-Birinapant_-_No_IFNg
Caption: Supplementary Tables S2-13  Click here for additional data file

Genes (149): DNM1L IER3 RHOB EMP1 PPP2R5B BCL2L1 SLC20A1 GPX4 CASP9 SQSTM1 CASP1 ERBB3 PDGFRB BRCA1 LGALS3 CD38 RELA CD44 IFITM3 ATF3 HMGB2 APP DCN DDIT3 BIRC3 BNIP3L ISG20 PDCD4 DPYD SAT1 PMAIP1 AIFM3 CASP4 EBP IL18 JUN BCAP31 CCNA1 SPTAN1 GSN BTG3 CDKN1B DNAJA1 BID ERBB2 BCL10 RNASEL GNA15 IL6 IL1B IRF1 GPX1 TSPO MCL1 PAK1 SOD1 PTK2 PLCB2 GSTM1 ADD1 TNFRSF12A BTG2 CTNNB1 BMF PSEN1 CASP3 DIABLO ANKH F2R CREBBP CYLD RETSAT TIMP3 DNAJC3 CLU SOD2 TNFSF10 GPX3 KRT18 SATB1 PLAT PEA15 GCH1 BCL2L11 TNF F2 CASP7 TGFBR3 PPP3R1 ENO2 MMP2 GADD45B HSPB1 FEZ1 EGR3 PPT1 CAV1 MADD DFFA BAX RHOT2 LEF1 NEDD9 CCND2 LMNA WEE1 CASP8 ANXA1 TIMP1 DAP TOP2A CDK2 IL1A GSR BCL2L2 FAS RARA LUM TXNIP ROCK1 CD14 GADD45A CTH CASP6 CCND1 CFLAR IFNGR1 TAP1 PSEN2 ID1 IGF2R XIAP BGN FDXR VDAC2 CDC25B IGFBP6 TGFB2 HMOX1 SMAD7 DAP3 SC5D CASP2 BIK NEFH MGMT TIMP2 ETF1 CDKN1A
Column: can-23-1711_supplementary_tables_s2-13_suppst2-st13.xlsx-Supplementary_Table_S13-Combination_-_No_IFNg
Caption: Supplementary Tables S2-13  Click here for additional data file

Paper: PMC10543960 (part 2 of 2)
